Paper: PMC10235023
Source: Rummagene, which extracts columns of genes from supplementary tables. Genes are given as human symbols even where the study used another organism, and not in the table's order.

Column: 41467_2023_37979_MOESM4_ESM.xlsx-Sup_Data_3-Supplementary_Data_3_Proportion_of_samples_below_the_LOD
Caption: (standard deviation 9 years). The mean time between pre-diagnostic blood collection and diagnosis was **1**  Supplementary Data
Genes (1076): PLXDC1, CASP2, ARG1, CFC1, ARHGAP25, CDCP1, GPNMB, TNFRSF14, NUDT5, KLK12, ARNT, ERBB2, CCL13, TREM1, CRTAM, PROK1, CD48, ANXA1, F11, ITGB2, INPPL1, NTRK3, SPINK1, CDC27, CCL23, QPCT, PEBP1, ANXA4, NPPC, SCARA5, TNF, SEZ6L2, IL16, CSF1, ZBTB17, PADI2, CHI3L1, DEFB4A, HAVCR1, CD8A, CD274, TPSAB1, THBS4, DIABLO, CHL1, STXBP3, USP8, UMOD, ATG4A, DRG2, SIRT2, COL1A1, AXL, TCL1B, RAB6A, SMOC2, LEPR, FUS, LXN, PEAR1, S100P, TNFRSF13C, RASA1, SLAMF8, SEPTIN9, RELT, FETUB, CEACAM8, CD99L2, PRKAB1, MIF, PSMD9, FGF2, CD207, NOMO1, TMPRSS15, C1QA, TIE1, DSG3, AMIGO2, CNPY2, EFEMP1, PLXNA4, PGF, CLUL1, CLEC4C, TNFRSF19, IL7R, CXADR, CCL20, WASF1, TMSB10, APP, PRSS2, CD84, NDRG1, TLR3, FES, TNR, CDON, GZMB, CCL3, ESAM, LAG3, PRELP, CA4, GLB1, SERPINA5, APEX1, LILRB1, ALDH1A1, DNER, MEPE, ERBB3, TNFSF13, SRP14, AREG, TIMD4, NBL1, SORCS2, ACP6, IGF1R, CCL11, CAMKK1, ANXA10, ACVRL1, IL10RB, HGF, PAG1, CD302, RP2, XG, B4GAT1, DRAXIN, C2, UBAC1, EGLN1, CRIP2, CES1, PRTN3, EIF4G1, SPON1, AIFM1, RRM2B, NF2, TMPRSS5, JCHAIN, CLIP2, DCN, SEMA3F, MIA, UBE2F, IL1RN, KYAT1, ADAMTS13, CD209, FLT1, ALDH3A1, CTRC, COL9A1, NPY, HSPG2, ECE1, BTC, BCAN, LYPD3, BST2, SMAD1, YES1, CSF2RA, IL1B, LYAR, TFPI, ADGRG1, FCRL6, SORT1, TYRO3, MANSC1, CDSN, ANGPTL4, IL36R, CDH3, IL7, ENPP2, CD300C, BLVRB, ICOSLG, NUCB2, CGA, CLEC5A, MERTK, EFNA4, TIMP4, CNTN5, NTF3, LIFR, PRTG, CDH15, ENTPD6, HMOX2, NELL1, AXIN1, PLA2G4A, CD22, IL17A, FKBP1B, LTA, CD160, TNFRSF13B, GALNT7, LILRB5, GDNF, PLXNB1, AOC1, PTX3, SPINK5, NID1, EIF5A, LILRA5, RPS6KB1, TAFA5, FLT4, IL33, VPS53, CPE, F7, IL3RA, IDUA, PARP1, FCGR2A, TIMP1, MAX, FCGR3B, SFRP1, CCL17, FCRL1, IFNG, SIGLEC7, MAPT, P4HB, FCRLB, IGSF3, DECR1, DCTPP1, HAVCR2, TXNDC5, XCL1, GAS6, SCGB3A2, ANG, SIT1, NUB1, GZMA, PAEP, ANGPTL1, CLSTN3, IFNL1, CD40, OSMR, FGFR2, LILRB4, LAMA4, CDH17, STAMBP, SAA4, CA9, TIGAR, TFPI2, UNC5C, ARSA, ITGB5, SIGLEC1, TPP1, PMVK, IRAK1, CCL4, SERPINA12, SLITRK6, CLEC14A, ST6GAL1, WNT9A, PGLYRP1, CRNN, NINJ1, PTH1R, HLA-E, MSR1, ITGB1, CD69, CLEC1B, JAM2, S100A16, ZBTB16, LGALS7, WASF3, SERPINB6, VEGFA, CCL16, PON3, ILKAP, FHIT, IL1R1, LTBR, BGN, PSME1, WFIKKN1, HSP90B1, MYOC, CCL14, NCLN, KLB, PTPN6, EZR, CLSTN1, CXCL11, ROBO2, VWA1, CA3, KLK13, KITLG, TPMT, FKBP4, DPEP2, CHIT1, TNFSF13B, CA14, TCN2, GBP2, SCG2, VAMP5, TDRKH, FRZB, SCLY, LYVE1, VWC2, IL12RB1, CNTNAP2, FUT8, DDC, FLRT2, SH2D1A, ENG, CPM, CDH1, FCRL3, MMP10, ICAM1, NID2, IL6R, CA1, PRDX1, PDGFRA, SCARF2, GGT5, CPA1, INPP1, PLXNB3, NFKBIE, SPON2, CEACAM1, REG1A, PSMA1, PAMR1, FOXO3, GPA33, RFNG, COL18A1, FAS, LAP3, RARRES2, TNC, PPP1R9B, GALNT10, LAYN, ICAM4, SIGLEC6, KIT, IFNLR1, VIM, TCL1A, VAT1, COMT, SPP1, KLRD1, SLAMF1, KLK11, SKAP1, CD300E, ITGB1BP2, NMNAT1, TBCB, ROR1, CAPG, GRN, DCTN2, DLL1, CD79B, HMBS, STX16, ABHD14B, CDH5, CRKL, TNFRSF6B, NTRK2, STX8, CLSPN, SOST, NOTCH1, ASAH2, PHOSPHO1, SPARC, BCR, BIRC2, FOLR2, EDAR, PDP1, SPINK4, CXCL14, CRELD2, CXCL12, TGFBR3, KIR3DL1, TUBGCP5, VMO1, CDHR2, TPT1, KLK10, GGA1, RCOR1, ARTN, CLEC4G, MEP1B, CASP3, FCN2, USO1, CCL8, MCFD2, EDIL3, CLEC11A, BCAM, CD59, FCAR, METRNL, SERPINB8, CARHSP1, LRP11, ST3GAL1, FADD, PAPPA, EPHA10, QDPR, NBN, PON2, KRT19, IL4, IL17F, MMP2, CD244, PILRA, CA13, ITGB7, CNTN4, TNFRSF11B, CGB3, CCL15, HMOX1, GRAP2, ACTN4, TGFBR2, MMP3, CEACAM5, MBL2, SLITRK2, TACC3, CR2, CD70, LAMP3, RBKS, ADGRE2, IGFBP1, MFAP5, SDC4, MEGF9, CTSC, BACH1, RTN4R, IL12B, CRH, AOC3, ARHGAP1, DAPP1, SNCG, ANGPT2, SEMA4C, SELE, TANK, PAK4, LPL, ANPEP, EPHA2, NGF, AHCY, TNFRSF11A, GLO1, C1QTNF1, PFDN2, TGM2, TEK, NCS1, TNFRSF10A, AIMP1, CADM3, DAB2, CXCL5, GH2, FOSB, FABP4, IL17D, FOLR3, PPP3R1, VSIG2, DSG4, TRIM5, GUSB, MAGED1, HNMT, ADA, ERBB4, GKN1, NRP2, GSAP, SOD2, PFKM, GFRA3, CXCL16, IGFBP7, CD38, FABP2, IGF2R, CCN1, PDCD1LG2, IL10RA, PTPRS, NTF4, AFP, SFTPA1, FASLG, ASGR1, CXCL13, FLT3, LTBP2, RETN, PLA2G10, CTSO, MRC2, TFF3, NEFL, PTK7, SIGLEC10, ABL1, MMP12, NPTXR, FBP1, ITGB1BP1, TPPP3, IL10, CRHBP, CLEC1A, IL15, SIRPB1, TRIM21, NECTIN2, LEP, S100A12, GNLY, CPXM1, TXNDC15, LCN2, LACTB2, NAAA, VASH1, IL13RA1, CXCL10, PIK3AP1, RARRES1, PSIP1, CRIM1, ITGA11, ITM2A, ISLR2, LAT, ROBO1, FGF19, SNAP29, CBL, KLK6, ITGA5, IL17RB, CA5A, TGFBI, CTSF, LTBP3, ELOA, ENTPD2, CPA2, PPIB, IL17RA, DDR1, TNFSF14, FABP9, FAM3C, GLRX, BAMBI, MAD1L1, CD163, AIF1, DLK1, GALNT2, PCSK9, STK4, PVR, SPINT2, NRP1, CD200, GP6, ATP6V1F, LHB, DCBLD2, MESD, NT5C3A, KIR2DL3, VCAN, VEGFD, FAM3B, WFIKKN2, FSTL3, NCR1, SMOC1, CNTN1, CA6, DPP4, GHRL, MILR1, ENO2, FOXO1, CCL28, ANXA11, IFNGR2, PROC, SLAMF7, KPNA1, CTSL, ITGA6, CCL27, ACAN, MMP9, MAP2K6, TNFSF11, CA2, DPEP1, NPM1, CD27, CD200R1, PSG1, BRK1, IRAG2, PTP4A1, DAG1, FCRL5, NCAM1, RNASE3, ICA1, SPOCK1, HEXA, PODXL2, HTRA2, EPHB4, REG4, IL4R, PDGFC, CTSD, TREML2, PRCP, TSLP, IKZF2, CCL21, PRSS27, TRRAP, PAM, RSPO1, IL5, BAG6, CDH6, COMP, CD300LG, PVALB, DPP10, MYO9B, CA12, LY9, B4GALT1, PTPRF, DKKL1, NFATC3, IRF9, TACSTD2, ALCAM, DPP7, CD63, VCAM1, CTSH, SUMF2, SNAP23, PRKCQ, HCLS1, HSPB6, DKK3, RGMB, CXCL9, EGFL7, OMG, MDGA1, COLEC12, NADK, S100A11, BST1, IMPA1, DPP6, RASSF2, SDC1, PRTFDC1, CRADD, WIF1, RNF31, PPM1B, TNFRSF4, PLTP, CERT1, KAZALD1, NQO2, CRTAC1, MASP1, CBLN4, MANF, PRSS8, CD28, CLEC10A, CCL24, SMPD1, MET, EGF, FUCA1, LRIG1, APLP1, NFATC1, CD177, GPC1, PLIN1, TNFSF12, YTHDF3, CTF1, FGFBP1, TNFRSF21, CD300LF, RET, THOP1, OPTC, AKT1S1, WAS, PTPN1, IL1R2, IFI30, CALR, CD1C, BCL2L11, BID, CKAP4, GP1BA, CST6, COL4A1, TNFRSF9, CST3, CTSZ, TBL1X, LRRN1, PLXNB2, PILRB, IL2, CDNF, ARHGEF12, CST5, CTSV, IKBKG, METAP1, AMN, DFFA, SELP, SEZ6L, TNFRSF10C, PPP1R2, CEACAM3, CDKN1A, ING1, AGRP, TFF2, AKR1B1, CXCL6, ERBIN, VSTM1, PDCD1, SCGB3A1, ADGRB3, SH2B3, LYPD1, ADAM15, METAP1D, MOG, HAO1, MARCO, CES2, CPVL, PECAM1, ATP6AP2, MATN2, MFGE8, FXYD5, MAEA, TINAGL1, GFER, SEMA7A, CHRDL2, CD2AP, MATN3, PRKRA, DUSP3, MVK, PCDH17, TXLNA, PCDH1, CD4, EPHB6, BANK1, TNNI3, CCL2, HAGH, EDA2R, LILRB2, ACAA1, TP53, OSM, CD164, IL13, MGMT, HBQ1, JUN, CALCOCO1, IL17C, IL18, LGMN, SRC, NCAN, TYMP, ESM1, S100A4, PSPN, LYN, AMBP, IL20RA, GSTP1, APOM, GCNT1, MSLN, PCOLCE, MSMB, TGFA, RGS8, VASN, CLSTN2, CSNK1D, CTSS, SCARF1, CD58, ACE2, FOLR1, SCARB2, CLEC6A, AGR3, HSD11B1, EREG, TRAF2, KIFBP, CD74, PXN, CNTN2, IRAK4, IGFBPL1, LTA4H, NRTN, SPINT1, FLI1, PTN, PLAUR, PRDX3, FURIN, HS6ST1, INHBC, PI3, GCG, BTN3A2, PRDX5, ADGRG2, FAP, CCL18, TOP2B, RGMA, PODXL, STX6, GZMH, LAT2, IL27, SPRY2, TNFRSF12A, WWP2, IL2RB, REN, SIRT5, PARK7, CCL7, XPNPEP2, GAMT, PTS, FKBP5, MLN, SFTPD, IQGAP2, NCF2, FCER2, DEFA1, WFDC2, TNFRSF1A, NPPB, EPO, NXPH1, ENAH, RSPO3, COCH, LAIR2, VPS37A, EGFR, GFRA2, CXCL1, CNDP1, ITGB6, CCDC80, DSC2, MMP7, NPDC1, KIRREL2, ANGPTL7, STC1, TNFRSF10B, CLEC4D, CD33, ITGAM, OMD, LIF, CDH2, TNFAIP8, GDF15, SERPINA7, SCAMP3, KLK4, PREB, ICAM3, PLA2G7, DNAJB1, TF, KYNU, ANGPT1, CETN2, SPARCL1, IL32, CLMP, CRISP2, ARSB, ENTPD5, SSC4D, TNFSF10, SERPINA9, CX3CL1, RIGI, LRP1, SCGB1A1, CD6, PPY, GALNT3, NECTIN4, NAA10, CLEC7A, DDAH1, LY75, CANT1, APBB1IP, CRIPTO, LAIR1, ANGPTL3, CPB1, SULT1A1, LSP1, HDGF, REG3A, CD40LG, CD5, FGR, SELL, AZU1, DCTN1, ATP6V1D, ITGAV, MAP4K5, SOD1, SRPK2, L1CAM, STIP1, CCT5, PDGFRB, CD83, SELPLG, CD46, ERP44, BOC, IGFBP6, GAL, SCGN, CD109, GOPC, DGKZ, HS3ST3B1, HPGDS, CXCL8, NOS3, MPO, SULT2A1, VSIG4, TNXB, CLEC4A, AARSD1, IL6, CD93, ICAM2, IGFBP3, MB, HEXIM1, FKBP7, AGR2, CALCA, IFNGR1, PTPRJ, ADM, ALPP, EIF4B, CSTB, CCL19, CFHR5, CDHR5, ENPP7, THPO, NAMPT, CCL5, CCL25, CRX, TSHB, PTPRM, PRDX6, THBS2, TNFRSF1B

Column: 41467_2023_37979_MOESM4_ESM.xlsx-Sup_Data_4-Supplementary_Data_4_Observed_effect_size_of_all_measured_proteins_with_lung_cancer_risk_in_the_full_data
Caption: (standard deviation 9 years). The mean time between pre-diagnostic blood collection and diagnosis was **1**  Supplementary Data
Genes (1075): DCTPP1, NFKBIE, FAS, CR2, PPY, DUSP3, ICAM2, GFRA2, THBS4, CD300C, SCAMP3, SAA4, ATP6V1D, HS3ST3B1, NF2, BID, DLK1, PREB, ATP6AP2, CRX, MARCO, MYOC, KYAT1, TNNI3, LAIR1, TIMD4, FUCA1, THOP1, IGSF3, LHB, PRSS27, DCN, ADAM15, TGFBR3, CRKL, CPM, WASF1, ENO2, KLK13, RNASE3, TDRKH, CLMP, DCBLD2, NFATC1, TREML2, CXCL12, DAPP1, HMBS, SEZ6L, TREM1, SCARB2, CD1C, FOSB, LCN2, NOTCH1, SORT1, CDNF, CALR, PILRA, CXCL13, EREG, PLTP, DSG4, ARG1, TPSAB1, BAMBI, ENTPD2, IL32, CD83, ADGRG2, ING1, SMAD1, TEK, CNTNAP2, ERBB4, APEX1, DPEP2, RPS6KB1, GALNT7, RET, SNAP29, CD70, ST6GAL1, CTSS, VIM, DNAJB1, IL5, INPP1, ITGA11, FLT3, PRDX5, IL13, PTX3, GGT5, FCRL1, KIR2DL3, BST2, TNFSF12, FABP4, CBL, MFGE8, IL13RA1, TNFRSF10C, CD48, FOXO3, PTPRJ, IRAG2, TNF, MMP7, SLAMF7, MLN, TAFA5, DNER, SCARF1, IKZF2, FKBP5, MFAP5, PPP1R9B, HPGDS, ICA1, RELT, LXN, EDA2R, TGFA, LAMA4, ERBB3, CD69, TBL1X, CD209, CD46, SLITRK2, HAVCR2, RFNG, NRP1, CXCL9, BGN, TNFRSF21, TGFBI, CD8A, SOD1, FCN2, LPL, CCT5, NCR1, CTSO, CD200, ZBTB16, VSIG2, HS6ST1, HCLS1, CTSC, KIT, MANSC1, DCTN2, PGLYRP1, PTPN1, AXIN1, GRAP2, QPCT, CRIM1, PROK1, EPO, CCL13, ANXA1, CD22, NT5C3A, CDH17, ERBIN, ARTN, PDGFRA, NQO2, AARSD1, OMD, SDC1, KLK10, COLEC12, TFF3, ACE2, GFRA3, SRC, CCL2, IL16, LAT, SORCS2, CCL15, LYAR, LAYN, IL33, CLEC14A, TNFRSF1B, IFI30, FCRL3, GRN, SERPINA7, SOD2, MATN3, CA6, PLXNB1, GHRL, SERPINB8, PCSK9, ANGPTL4, FSTL3, TNFRSF13B, PPIB, TYMP, ALDH1A1, DLL1, MATN2, PTN, IL20RA, CADM3, PSG1, DDC, CCL3, AKT1S1, TUBGCP5, SERPINA5, GZMA, ITGA5, IL12RB1, GBP2, CD164, PAM, LILRB5, KLK11, PLXDC1, STX6, CD200R1, ITGB1, SLITRK6, SELL, SCARF2, PLXNB2, SNAP23, EIF5A, CTSH, VPS37A, CPA1, FCER2, PRKAB1, IFNGR1, CD38, CSNK1D, CHIT1, ITM2A, WFIKKN1, CA12, FCRLB, CD302, B4GAT1, MRC2, PFDN2, FCRL6, PRDX1, PTPRF, XPNPEP2, CLSPN, SIGLEC1, CA5A, EDIL3, ICAM4, STX16, ITGB5, NCAM1, PAMR1, NDRG1, CHRDL2, CRISP2, VASN, CALCOCO1, CA13, TMPRSS15, SMOC1, NCAN, MBL2, PGF, IL18, PCDH1, PLAUR, MB, IL4R, PON2, ITGAV, CEACAM1, CDSN, COL9A1, YES1, TPPP3, C1QA, SEMA3F, PTPN6, SPOCK1, PCOLCE, AOC3, NMNAT1, MYO9B, GPC1, MMP9, TSHB, RSPO1, ADAMTS13, RP2, STXBP3, TGM2, CCL8, MANF, CEACAM8, ISLR2, CRH, VASH1, FUS, MEP1B, LAMP3, CLEC10A, PADI2, IL10RB, CPA2, PON3, NRTN, LYPD1, TNXB, MMP3, TCL1B, COMT, DPP6, DKKL1, GAMT, HNMT, ICOSLG, ANXA4, DRAXIN, PRKRA, BCAN, CST6, PPM1B, CFC1, ECE1, EGF, FOLR1, CCL24, DEFB4A, GP1BA, CGB3, IL10, EGLN1, CCL28, HAVCR1, EPHB4, IGFBP6, PRSS2, NPY, MMP10, IL17D, CRIP2, TFPI2, ARSB, KYNU, GLO1, KIRREL2, CKAP4, SIGLEC7, CCL25, TIE1, SULT1A1, PXN, CLEC4D, TPT1, IL17RB, CD63, RCOR1, PVALB, PFKM, KLRD1, ZBTB17, NCF2, PRKCQ, SCGN, NEFL, PDCD1, COL18A1, WWP2, CLIP2, F11, TNFRSF19, DEFA1, LILRB1, BCR, UMOD, PTK7, CLEC7A, PROC, UNC5C, TNFSF13B, ENAH, SPARCL1, HSPB6, TNFRSF10A, AMN, VWA1, TNFRSF4, RGS8, CDCP1, PI3, CD59, ROBO2, ROR1, NGF, DPP7, BIRC2, AGR3, STAMBP, IL3RA, SKAP1, TNFSF13, LILRB2, TFPI, RTN4R, ARNT, TPMT, CD58, PAK4, CXCL16, SIT1, CA2, CD2AP, NTRK3, NPPC, VMO1, LRP11, KIFBP, WIF1, CD274, PODXL, FCGR3B, ANGPTL1, LTBP2, NPM1, UBAC1, CD33, GAS6, ERBB2, JUN, NCS1, MGMT, TGFBR2, BOC, FHIT, CRELD2, DPP10, TNFRSF14, NID2, IL1B, XCL1, KLB, TSLP, SLAMF1, KAZALD1, PDP1, CD160, MAP2K6, GALNT2, CD244, CD6, CDKN1A, RGMA, CD5, CDHR5, CLEC6A, NID1, CXCL10, GKN1, IRAK1, BACH1, GNLY, THBS2, SIGLEC10, FADD, IRAK4, ST3GAL1, BST1, SH2B3, KRT19, CANT1, BLVRB, NCLN, CLEC1A, FOLR3, CNTN4, GDF15, PTPRS, EPHA2, HEXA, AGR2, CTSZ, AMIGO2, REG4, ANGPTL7, NAAA, GZMH, S100A11, CPB1, SPINK4, S100A16, IGFBP1, CHI3L1, FKBP7, NECTIN4, INHBC, CCL21, MAD1L1, METAP1, VAT1, SIRPB1, TNFRSF6B, ICAM3, MCFD2, PLA2G10, SPINK5, CLSTN3, EIF4G1, CFHR5, MAX, AXL, IFNL1, IL36R, LGMN, CD40, SPINT2, FKBP4, FCGR2A, DFFA, CALCA, LIFR, WASF3, IFNLR1, ANGPTL3, CLSTN2, NRP2, LAT2, APBB1IP, CES2, PSMD9, PRSS8, CDH1, SCLY, CLEC4G, APOM, PLA2G7, WNT9A, CD74, HSP90B1, CRADD, ALCAM, APLP1, P4HB, CXCL6, DKK3, IL7, PMVK, IL4, ABL1, ADA, RETN, IL1RN, CCL27, CLEC4C, RNF31, SCARA5, STC1, ITGB2, ESM1, TXNDC15, BTN3A2, CCL14, RBKS, GAL, MAGED1, ALDH3A1, ENTPD5, NOMO1, AIF1, TNFSF14, MIA, MESD, FLRT2, APP, LSP1, FAM3B, DRG2, CXCL11, MVK, AZU1, OMG, CD300LG, IFNG, CD84, ROBO1, FGF19, CA14, ITGB1BP1, EDAR, GPA33, CCL19, PHOSPHO1, IL1R2, FES, ABHD14B, CTSD, CXCL1, RSPO3, LTBR, COL1A1, PRELP, PODXL2, VAMP5, PAEP, CDH3, ARHGAP1, LRP1, ANXA10, HEXIM1, ENTPD6, CA9, RRM2B, SCGB3A1, SPINT1, CDH6, KLK6, NECTIN2, ADGRG1, IL2RB, L1CAM, GOPC, GSTP1, ENPP2, DAB2, CCL23, IL17F, CERT1, LIF, PTS, CCN1, LILRA5, LAIR2, ACP6, OPTC, SIRT2, CCDC80, CASP2, ANPEP, VCAM1, FGR, ELOA, EGFL7, VEGFD, TNFRSF13C, GCG, MOG, DPP4, MPO, CNDP1, SEPTIN9, GH2, FURIN, FAP, CPE, PAPPA, SLAMF8, PEAR1, PIK3AP1, RAB6A, FGFR2, LAG3, COL4A1, MAEA, GALNT3, CDON, KLK4, HAGH, PTP4A1, ESAM, NTF4, IL7R, S100A4, THPO, AIMP1, AMBP, GCNT1, CNPY2, TACC3, CST3, IL2, SOST, PTPRM, ENG, DCTN1, PVR, IGF2R, PILRB, CETN2, USP8, NFATC3, NPPB, QDPR, SEMA4C, RASSF2, IL15, VWC2, ITGAM, TRAF2, TMPRSS5, PPP3R1, TINAGL1, CTSF, LTA, SPON2, ENPP7, CCL7, BRK1, C1QTNF1, CRTAM, AREG, IL10RA, ATP6V1F, LRRN1, IFNGR2, SDC4, PRDX3, SRP14, FGFBP1, KIR3DL1, CRIPTO, VEGFA, CEACAM3, JAM2, ICAM1, ASAH2, MMP12, SPON1, GDNF, CLEC1B, SRPK2, PSPN, PECAM1, HGF, TNFSF11, CXCL14, TIGAR, PSME1, FAM3C, CAPG, VSIG4, DIABLO, TANK, CA4, LACTB2, OSMR, CA3, SPP1, IQGAP2, CD28, TNFRSF11A, SIRT5, LY75, ILKAP, PRTFDC1, CD4, BANK1, TCN2, IL1R1, MIF, CXADR, HLA-E, CCL20, S100P, SERPINA12, MEGF9, PLXNA4, DSC2, CCL4, SPARC, COMP, TLR3, PRTN3, PTH1R, YTHDF3, NUCB2, PLIN1, DDAH1, HDGF, METAP1D, RGMB, GGA1, ADM, CD207, CCL5, CRHBP, TNFRSF1A, ERP44, ACVRL1, ARHGAP25, RIGI, GFER, PSIP1, ACAA1, TP53, IRF9, WAS, IL17RA, CBLN4, WFIKKN2, IDUA, FASLG, CD109, GALNT10, NINJ1, PDCD1LG2, LEPR, HBQ1, SELP, CD79B, CNTN5, SMOC2, TACSTD2, C2, FXYD5, CLEC4A, GSAP, NADK, NBL1, HSPG2, EZR, LILRB4, CD99L2, AFP, CCL16, CDHR2, SELPLG, MERTK, CTSV, FABP9, ACAN, NOS3, AOC1, CD93, CD163, COCH, BTC, FUT8, OSM, TRIM21, ANXA11, TMSB10, GUSB, EIF4B, PLXNB3, REG3A, GLRX, LY9, HMOX1, F7, B4GALT1, NXPH1, TNC, XG, NTF3, BCL2L11, PARP1, NUDT5, FRZB, IGFBP3, EPHA10, REG1A, TRIM5, STK4, TBCB, LEP, TNFSF10, SFRP1, IKBKG, TOP2B, LAP3, HAO1, AHCY, CD27, ANGPT1, NBN, VSTM1, BAG6, CTRC, CAMKK1, BCAM, PDGFC, SPINK1, KPNA1, SMPD1, SFTPA1, MMP2, SCGB1A1, ASGR1, AGRP, ITGB1BP2, NUB1, PEBP1, FBP1, CASP3, NTRK2, CD300LF, TNR, TNFRSF9, IGF1R, SEMA7A, IMPA1, IL12B, TIMP1, WFDC2, USO1, NPTXR, IL17C, MASP1, METRNL, FLT4, DGKZ, TYRO3, CX3CL1, FOXO1, TFF2, STX8, FLI1, FLT1, PAG1, SNCG, ADGRE2, SUMF2, IGFBP7, SPRY2, MET, ITGB6, IL27, TIMP4, VCAN, HTRA2, CDC27, CGA, CES1, NAA10, CCL17, LYPD3, SH2D1A, DDR1, LGALS7, LYN, RASA1, TCL1A, TNFRSF10B, EGFR, CDH2, CA1, LTBP3, TXNDC5, SSC4D, MSMB, AIFM1, SCG2, VPS53, SIGLEC6, DECR1, NPDC1, CCL18, CLEC11A, STIP1, SEZ6L2, PPP1R2, SERPINB6, NAMPT, IL6, CDH5, CPXM1, MAP4K5, CHL1, TF, PRTG, TNFRSF11B, KLK12, ATG4A, DPEP1, GP6, MSR1, UBE2F, PCDH17, CST5, TXLNA, TPP1, FCAR, RARRES2, ANG, HSD11B1, KITLG, SCGB3A2, ALPP, PSMA1, RARRES1, SULT2A1, CSTB, DAG1, PRDX6, CEACAM5, ITGA6, EFEMP1, CPVL, HMOX2, ARSA, FKBP1B, ANGPT2, ACTN4, TNFRSF12A, ARHGEF12, ADGRB3, MILR1, CXCL5, AKR1B1, LRIG1, CRTAC1, CD40LG, IL17A, TRRAP, IL6R, MEPE, CD300E, SELE, LTA4H, PLA2G4A, GZMB, IGFBPL1, CSF2RA, CLUL1, CNTN1, DSG3, CLEC5A, SERPINA9, CTSL, CNTN2, SFTPD, JCHAIN, ITGB7, S100A12, PARK7, CARHSP1, CXCL8, FETUB, TNFAIP8, FCRL5, FOLR2, CSF1, CLSTN1, CD177, CRNN, PRCP, MDGA1, MSLN, CDH15, FGF2, PDGFRB, CTF1, GLB1, GPNMB, INPPL1, REN, EFNA4, NELL1, FABP2, CCL11, LYVE1, EPHB6

Column: 41467_2023_37979_MOESM4_ESM.xlsx-Sup_Data_5-Unnamed_1
Caption: (standard deviation 9 years). The mean time between pre-diagnostic blood collection and diagnosis was **1**  Supplementary Data
Genes (47): PPP3R1, SFTPA1, CEACAM5, CD300E, ALPP, ALDH3A1, TNFSF13B, HGF, CXCL13, OSM, PLAUR, S100A11, TGFA, TNFRSF10B, CDCP1, TNFRSF6B, IFI30, PAEP, WFDC2, SPON1, MMP12, MSLN, S100A12, SDC1, CFHR5, CSTB, KITLG, MMP10, VWA1, CXCL9, AREG, OSMR, CCL7, CHI3L1, GDF15, TFPI2, ICAM1, SCGB3A2, RARRES2, IGFBP1, SPINT1, ANGPT2, TNFRSF11B, LAMP3, LYPD3, VEGFA, IL6

Column: 41467_2023_37979_MOESM4_ESM.xlsx-Sup_Data_7-Supplementary_Data_7_Stratified_associations_of_the_36_identified_markers_with_lung_cancer_risk_AUCs_across_stage_strata; 41467_2023_37979_MOESM4_ESM.xlsx-Sup_Data_8-Supplementary_Data_8_Stratified_associations_of_36_markers_of_lung_cancer_across_different_risk_strata; 41467_2023_37979_MOESM4_ESM.xlsx-Sup_Data_9-Supplementary_Data_9_Trends_by_lead_time_in_the_association_between_the_36_identified_markers_and_lung_cancer_risk; 41467_2023_37979_MOESM4_ESM.xlsx-Sup_Data_11-Supplementary_Data_11_Centralities_of_the_penalized_networks_of_the_36_identified_markers
Caption: (standard deviation 9 years). The mean time between pre-diagnostic blood collection and diagnosis was **1**  Supplementary Data
Genes (30): GDF15, IFI30, SPINT1, MMP12, CDCP1, CHI3L1, HGF, TFPI2, CXCL13, KITLG, TNFRSF6B, ANGPT2, CXCL9, IL6, WFDC2, IGFBP1, VWA1, CEACAM5, TGFA, S100A12, CFHR5, SFTPA1, VEGFA, OSM, ALPP, S100A11, TNFSF13B, PLAUR, LAMP3, SDC1

Column: 41467_2023_Article_37979.pdf-50-ALPP; 41467_2023_Article_37979.pdf-50-ALPP_1
Genes (22): WFDC2, VEGFA, IFI30, OSM, IL6, S100A11, SPINT1, SDC1, CDCP1, CFHR5, ANGPT2, CXCL9, CEACAM5, CHI3L1, HGF, VWA1, CXCL13, KITLG, LAMP3, SFTPA1, MMP12, TNFSF13B
